Gene lists read by software from the paper's tables and supplementary files (Rummagene). Names were converted to human gene symbols, whatever the organism studied; row order is not kept.

Genes (6): HSPA1L HSPA2 HSPA5 HSPA6 HSPA8 HSPA9
Column: ijms-22-09366.nxml--Isoform
Caption: the cycle [15]. The most important functions of the HSP70 isoforms are presented in **Table 1**  HSP70 isoform functionsHSPA1HSPA1LHSPA2HSPA5HSPA6HSPA8HSPA9

Paper: PMC8430838
